Gene lists read by software from the paper's tables and supplementary files (Rummagene). Names were converted to human gene symbols, whatever the organism studied; row order is not kept.

Genes (62): SSC5D KNG1 PZP FGA CFP HBB GC APOD TF SERPINA1 ORM1 BST1 JCHAIN C3 APOC4 FAT4 FCN3 IGLL5 FCN2 RNASE4 APOB LYZ APOE APOA1 HPX MASP1 C1QC KRT1 C4BPA PIGR TTR S100A8 PROS1 APOC3 SERPING1 VWF C4BPB CP PRG4 CD5L APOH ALB APOL1 CA1 ANG CLU A2M FGB S100A9 FN1 HPR HP APOC1 C1QA HRG LGALS3BP LPA APOC2 ORM2 FGG SAA4 APOA2
Column: 12885_2025_15492_MOESM1_ESM.xlsx-Suppl_data_S2-Unnamed_1

Genes (106): APOL1 PF4V1 GC APOB CD5L FN1 F5 FGA SERPINA5 CFHR2 APOA1 SERPIND1 C4BPB IGFBP3 C5 C4BPA APOC3 CFP PRG4 HP ITIH2 APOC2 APOD HRG SERPING1 CFI SERPINA4 F11 RNASE1 ITIH4 APOC1 C7 C1QC TF C1QA C8A PON1 PROS1 C8G TFPI AZGP1 FCN3 IGFBP7 APOE LYZ HPR CFHR1 PCOLCE LPA CFHR5 FGB SERPINA3 KRT9 C3 TTR KLKB1 SERPINF1 GGH LBP CPB2 HBB A1BG CLU C8B F2 ORM1 APOA4 KRT1 LTF JCHAIN AFM C9 C1S GSN ECM1 SERPINC1 KNG1 VTN F12 FGG IGFALS APCS SELENOP PGLYRP2 VWF CLEC3B THBS4 PF4 APOA2 AMBP AHSG PPBP ITIH1 HPX ANG C6 AGT HABP2 IGLL5 ORM2 APOH SERPINA1 IGF2 ALB A2M CP
Column: 12885_2025_15492_MOESM1_ESM.xlsx-Suppl_data_S3-Unnamed_1

Genes (64): AHSG ANK1 CP TF AMBP HBB FGG SERPINA1 HLA-A APOL1 SERPINC1 APOA2 FBLN1 FGA STOM SLC2A1 C3 GAPDH FN1 CD59 TPM3 GYPC ITGB3 SAA4 HP APCS KRT9 EPB42 ADD1 KRT1 ADD2 F2 SPTA1 AZGP1 APOC2 KNG1 PON1 SERPINA3 APOA4 JCHAIN VTN FGB APOH ORM1 SLC4A1 C4BPA CD5L DMTN SSC5D CAT CLU A2M APOA1 APOE ALB GYPA TFRC GC LPA HPX APOB APOC3 ECM1 PRDX2
Column: 12885_2025_15492_MOESM1_ESM.xlsx-Suppl_data_S4-Unnamed_1

Paper: PMC12859987
